Paper: PMC8364090
Gene lists read by software from the paper's tables and supplementary files (Rummagene). Names were converted to human gene symbols, whatever the organism studied; row order is not kept.

Column: 12902_2021_Article_827.nxml--Gene_Name
Caption: hits were identified after incubation with MNPA with a q < 0.05 (Additional Table **2**)  Genes identified after incubation with MNPAH3F3AP4PRKNARSEP1MYO7BSIGLEC6WDR49TENM3GLDNGRIP1NEGR1LRMDACCDC26AL023693.1KCNQ5AL109914.1C2orf81CNTN4SLFN5CRTAMNQO1SEMA6BINHBEDLGAP1-AS2CLUEFNB2HTRA3SPTA1HMOX1LUCAT1OLAHTMEM140NMRAL2PU62317.1KLHDC7BAL596330.1TREML3PSGCGNEUROD4TREML4
Genes (28): TREML4 PRKN LRMDA TMEM140 SGCG HTRA3 KCNQ5 NEUROD4 GRIP1 CLU SPTA1 CNTN4 TENM3 SLFN5 MYO7B GLDN KLHDC7B INHBE EFNB2 SEMA6B NQO1 HMOX1 C2orf81 NEGR1 WDR49 OLAH SIGLEC6 CRTAM
